Gene lists read by software from the paper's tables and supplementary files (Rummagene). Names were converted to human gene symbols, whatever the organism studied; row order is not kept.

Genes (5): CD163, CD68, CD80, IFI16, STING1
Column: jitc-12-10-s001.xlsx-Supplemental_table_4-Unnamed_1

Paper: PMC11492949
